Paper: PMC10347408
Gene lists read by software from the paper's tables and supplementary files (Rummagene). Names were converted to human gene symbols, whatever the organism studied; row order is not kept.

Column: Table3.docx-0-Gene
Genes (82): SLIT3 KCNH2 HIP1R SCN10A KCNJ5 XXYLT1 NR3C1 PPFIA4 BEST3 CDKN1A NKX2-5 LRRC10 MYOCD MYO18B SLC35F1 MEX3C SORL1 ERBB2 TRMT11 ATXN1 LRMDA ASAH1 WIPF1 IGF1R EPHA3 LHX3 HAND2 FBRSL1 SYNE2 KCNN3 OPN1SW KCNN2 CAV1 SMAD7 CFL2 CYTH1 KDM1B KCND3 FRMD4B FBN2 XPO7 SPATS2L SCMH1 TBX5 SH3PXD2A KIF3C AKAP6 SSPN CUL4A CREB5 DPF3 MYH7 GNB4 NAV2 FAM13B AOPEP LRIG1 ZFHX3 DGKB NACA YWHAE GTF2I WNT3 UST FBXO32 CASQ2 NEURL1 CAND2 PTK2 ARHGAP10 GMCL1 THRB TTN PPP2R3A PGP RPL3L GYPC GATA4 PHLDB2 HCN4 ERBB4 TUBA8

Column: Table3.docx-1-Gene
Genes (8): CRAMP1 IRF2BP1 APOC4 APOE HFM1 ANKMY2 CHST9 LRRTM4
